Source: Rummagene, which extracts columns of genes from supplementary tables. Genes are given as human symbols even where the study used another organism, and not in the table's order.

Genes (1913): TTLL1, SNAPC5, KIAA0753, CERS6, TRMT61B, TBCD, TUBB3, SNRPD3, BCKDHB, SNRPB, RNASEH2A, RIOX2, ERI2, SDF4, RAE1, GABRB1, GNPAT, NETO2, RIMS1, AARS1, ZNF45, TRPM2, PARP1, PLA2G7, DIS3, RBBP4, MAPK8, TSR1, ZBED4, SAE1, TFB1M, ME1, TAF12, PROSER1, GTPBP10, RPL10, RAD50, KDM4D, PEX3, POMGNT1, RBBP5, SNRPA1, TUBB2A, DBF4, MRPL12, SEH1L, DYNLRB1, CISD1, CS, NDUFS6, PEX13, G3BP2, MOCS3, METTL9, ANKH, AAGAB, CAD, AGBL5, SRPK2, FN3KRP, LSM2, MRPS18B, MSC, ERI3, CCDC47, FBXL4, TUBA1C, NAE1, DDI2, UQCRC1, POLB, SCAND1, GNAS, NIPSNAP2, SLC39A4, COMMD3, ATP13A2, DPH5, RGS17, HMGB3, GGCX, PCGF3, ACTR5, STMN1, ZMYM4, SNRPD2, CHAF1B, COXFA4, NDUFS2, NANS, SRBD1, ODC1, CMC2, FKBPL, RALGPS2, CYC1, ARHGAP32, COPS6, CSE1L, FANCI, CASK, OGT, NOMO1, SIGMAR1, WDR4, LRP3, PRKACA, MOSPD1, GALNT7, PDCD11, ZNF184, KIAA1549L, IFT25, GPR176, SLC27A5, GTF2F1, ENTPD6, PUS7L, ORC2, ERC2, MTIF2, NOP16, RPL26L1, PGAP6, BZW2, GTF2H1, NME2, MSH2, DHRS11, TIMCC, MIEF1, TBCC, ZBTB35, OSBPL3, DNAJC2, PSMD14, CREB3, SAFB, PDSS1, DNAJC9, GTF2H4, YARS2, CDK1, THNSL1, ZNF277, PHB2, WBP11, GNB2, EDEM3, SLC9A7, DDX49, ASNS, GSTZ1, ORC5, ASH2L, PANX1, ZNF551, LRPPRC, LAPTM4B, ATXN7L3B, ACD, MED20, CSTF2T, SLC25A6, MINDY3, HYOU1, TDP1, RAB6A, SPTBN2, MRPL9, TYW1B, P4HTM, SEMA4F, FBXO22, CBR3, PSME3, LUZP2, MED8, KAT7, FKBP14, NAA50, CSNK1G3, EHF, NUDT4, AURKA, SLC52A2, TYW2, SOS1, PAN2, PTP4A1, MRPS22, FUT1, ADAT1, PSMC4, UBE2H, RAB3B, CMAS, WNT16, TUBB4B, INHBE, ADRM1, CDH11, RBFOX2, MRPL2, PDK3, CPD, RLN1, GTPBP4, FASTKD4, PPP3CB, NDUFA10, RNGTT, ABHD10, TPST1, DPM2, PRPS1, STAM, MTCL1, U2SURP, COX7A2L, VKORC1, CHAF1A, FARSA, AHCY, CYTH2, B3GALNT1, GOLGA5, FAN1, RAD51AP1, PFDN6, TOP3B, TYMS, UBE3C, TM9SF1, CUX2, COG5, POLR2B, ZWINT, PSMD13, DCK, CLTC, ARFIP2, HSPA4, QTRT2, RNF31, SLC30A9, SMN2, FKBP4, GPHN, SEC23IP, KATNB1, PRIM1, MATR3, CEMIP, TGFBRAP1, MED6, BLMH, NQO1, SRSF2, TFCP2, CDC40, STOML2, DEAF1, NRBP1, MRPS12, ZNF7, TOR1A, AGFG1, NUS1, DNAJA3, NUDT4B, SPG21, TTC27, CEP192, SS18L1, BRD9, ALG6, ATP5F1B, SEC61A2, TTI2, NACA, TRIB1, AMPD2, PPP3R1, CAPN15, MRPL19, HNRNPA2B1, FAF1, NUDT15, XRCC1, BOLA1, NUP50, CENPO, DUS2, SENP2, TMCC1, KCND2, RNF24, CTPS1, CORO2A, RNF4, HSF2, GLMN, BLNK, TNFRSF21, SDC1, ZPR1, PPIAL4A, FKBP11, SNRPB2, ASCC1, HEATR1, DYNC1I1, ILF3, PPP2R3B, TFB2M, TEX30, YWHAQ, COL9A3, CCNE1, PDS5A, AKR1A1, UBA5, NDUFAB1, WRN, RRAGB, UBXN4, GOLGA2, YWHAE, RPL22, RAB1A, PFDN4, TRPC4AP, MTX2, LRP12, VPS72, CHTOP, BEAN1, PTH2R, SHMT2, MANF, CDK5RAP1, HSPA13, EIF2AK2, ARF3, PPID, CCND1, SRSF9, PPAT, POLR2C, ZWILCH, KARS1, TENM4, ATP6V1C1, MRPL18, ERVMER34-1, NT5DC3, HMOX2, RPL39L, PREPL, RDH11, PHKG2, EMC8, IARS2, NELFCD, ZNF544, TUFT1, RPL7A, MDH2, TRIP12, DPP3, FEN1, PPIH, WDR12, DGCR6, SERPINI1, PAH, CLDN1, AMBRA1, EIF3D, DDT, DCAKD, KIF2A, BID, RBM12, IARS1, STYK1, ATP2C1, CCT4, GOSR2, SRD5A3, DHRS2, ZFAND1, HSPA9, TBC1D30, BZW1, PHF20L1, TMEM70, OTUB1, AP2S1, KIF3C, CDC25A, WDR83OS, USP39, CROT, CCNO, SDF2L1, GPX4, HMGCS1, COA1, SMUG1, CCT5, TIMM10, NDUFAF5, CD164, EIF4A3, GPI, GLS2, UBE3B, WDR73, GTPBP8, PSMD1, XRCC5, ZNF33B, ERCC8, UPF3B, INPP4B, MRPL16, TBC1D31, CLPTM1, MRPS7, RMND1, PDXDC1, QPCTL, CTSK, PAICS, MRPS35, E2F3, TAF9B, CCDC22, EIF4H, HNF1A, PRDX4, MECR, NMT1, THUMPD2, PTTG1, PMS2, UFD1, BCAP31, SYNCRIP, HAT1, NSF, NUDT1, ECE2, RPS6KC1, GLB1, TXLNG, SPCS3, DCAF8, MARK4, TRIM37, GET3, SATB2, FAIM, RAD1, RPN2, CDC123, TIMM9, PPP2R1A, NDC1, VBP1, SCFD1, HMGXB4, MAST1, TRMT112, COA7, EIF3J, CAPZB, MTMR1, SLC25A22, SSR1, CTSV, PRPF4, MRPS30, POLR1F, NDUFB11, TUFM, TPI1, APOO, TUBB, METTL2B, ACTR1B, PNN, KCNN2, TAF1A, TUSC2, PPME1, ZNF318, DGKZ, PPFIA4, MRPL24, ZMPSTE24, PARG, PBK, SMARCA1, BUD31, MRTO4, MNAT1, RABGGTA, SMYD2, SLC25A14, MCM2, SLC41A3, MRPS11, DUSP4, B4GALT7, DDX3X, CNTNAP2, NPTX2, TAF2, PKP4, GEMIN6, TFDP1, ACTR8, PHF14, SCCPDH, IL36R, LIG3, QTGAL, ICA1, COMP, ORC3, MRPS2, DZANK1, CLSTN1, CDC7, TDRKH, CNOT9, POP7, PMAIP1, GMDS, RSRC1, MED17, CEP76, DDX41, MCTS1, LSG1, QRICH1, PTGES2, PTS, SAR1A, MCM6, PTCD2, GPS1, SOX4, RRM1, TAF6L, ZNF593, LIAS, MEST, ATXN10, ATP6V1G1, NPDC1, NPTXR, PSMD3, GATC, EIF2B3, TCAF1, ACTN1, RIDA, TOMM70, PGM3, PDIA6, UCK2, GTF3C3, PSMA5, UBE2K, TM9SF2, SLC25A15, AKAP17A, ELAVL2, NOP56, MAP3K7, DROSHA, RCOR3, TMX2, THBS4, CDK8, CRNKL1, STAU2, NCALD, CHPF2, VDAC3, NOSIP, MAPKAP1, EIF2B1, ZDHHC4, SIDT1, ZBTB6, LETMD1, SUMO1, MEA1, EBNA1BP2, MMP3, CALB1, MLLT11, EBP, DSN1, NRIP3, NUP54, NHP2, DHPS, RFX5, L3MBTL1, NSA2, GUK1, RARS1, SLC39A7, POLR2G, MARCHF5, PPM1H, UBE2N, CLPB, BAIAP2, SCLY, RPGRIP1L, SRM, DENR, ITPA, ZP3, PIGH, ATP2A2, LAGE3, FZD3, DCLRE1A, GLO1, UBE2Q1, AACS, PSMD5, PPIF, IRAK1, NFS1, MLH1, AGMAT, ATR, MRM2, UBE2M, PSD3, TBC1D4, SSR4, PPP2R5D, ABHD2, TRIM32, ZSCAN16, MRPS15, PREP, GDI2, ARF5, RABIF, RBM12B, RFXANK, MED28, OCRL, CEP72, STEAP1, GSR, DRAP1, SMYD5, C1GALT1C1, EIF2AK1, MTF2, PSMD8, ARPP19, MIOS, TBCB, UQCRC2, RPL35A, BCAS3, GTF2F2, PGRMC1, AAMP, MTMR4, GCAT, TMEM147, NUDT21, STX18, SOX11, RASA3, HEATR3, KCTD20, THY1, NPM3, RRP9, MAGED1, AASDHPPT, ABCF3, SPDL1, HSPE1, H4C8, ATOX1, CCDC6, BRF2, CDKN3, NF1, MCPH1, RAB23, EEF2, BABAM2, FBXO5, ARHGDIA, KDM5B, DDX52, DDX1, GCA, KRT18, CCNH, AMPD3, SLC39A9, EGR4, AUNIP, CCDC57, ECD, FOLH1, OGFOD1, APEH, CDK16, ESRRG, PUS1, LGALS8, TMEM97, QPRT, CEP43, TBL1XR1, ZNF473, NTAQ1, BECN1, SMARCAL1, IRGQ, NKRF, TUBA3E, PITX1, MGAT4B, TUBA1B, EFR3A, YRDC, SMG8, YAF2, POLR3D, ORC6, CEP41, GTF2E1, SCAMP5, NME5, ZNF282, FRS3, PRAF2, GPN3, POT1, PARPBP, DCTN4, AMACR, SET, BPHL, NDUFC2-KCTD14, CUTA, FANCF, MAGOH, UBA1, OBI1, CELF1, WASHC5, NDUFS5, TMA16, TIMM44, COMMD8, TRAPPC3, PRPF19, TSPAN5, GGCT, DRG1, IGBP1, RUSC1, USP14, PARP2, FBXO41, APTX, POLR2E, RANGAP1, PCID2, ASCC3, HSP90AB1, PSMC3, SLC35B1, MTHFD1, SEMA3A, HEMK2, AGA, ALG8, EEF1E1, STIP1, EDC3, SNRNP25, LANCL2, MBOAT2, PTPRF, GOLT1B, CIAPIN1, OLFM4, SCAMP1, API5, CNPY2, RPS4X, CACYBP, CTNNBIP1, ABT1, LRRC42, ALG3, ADIPOR1, CTNNA2, FOXK2, RNMT, COG8, CCDC70, MRPL33, AREL1, THOC7, SEC61G, PRR5, ASCL2, FAM216A, SC5D, TRIM27, SAA2, PTP4A3, SNU13, C1QBP, GSAP, CAMK2B, NCLN, ARMC1, MTUS2, MBTPS2, RAD23B, GCLM, LSM5, DCAF17, OXLD1, RALGAPB, ABI2, INO80B, ACACA, GDE1, MIMS2, DNAJA4, PREB, TDO2, SND1, ARF1, GNB1, GSK3B, ALG9, SIRAL2, HSPA14, CKMT1B, MPI, ABHD11, COMMD10, PEX1, PCCB, ATF2, ARIH1, TM7SF2, TRIM28, POLRMT, CDH7, LSM4, MMP7, CLOCK, PYGB, ZNF764, NTHL1, ERCC6, HARS1, RTEL1, TKT, UTP14A, MLLT10, SDHAF1, SRP72, NIPA2, GORASP2, ELP3, COPS3, BRCC3, ZNF8, NSMAF, DAD1, RANBP9, PRPF31, MRPL4, SLC29A1, TTC9, KCMF1, NFKBIE, KRIT1, EXOSC4, CARS1, TTF2, ABCF1, DEDD, SMARCA4, LRRC8E, ETNK1, PCDHB2, POLR2I, ABCB8, ILF2, ECHS1, TPD52, QTRT1, PRC1, NCKAP1, HSPBP1, CDC50A, EIF2B4, COX8A, GOT1, MYL6B, DCTN5, POLR2K, DNAJC11, NOLC1, EIF2B2, NKAIN1, GEMIN4, PIH1D1, UBAP2L, COPB1, PPP1CA, PPP1R8, CD320, DMAC2L, AIMP2, SRRD, RAB26, ANKRD17, GAD1, TRIM2, IDH2, RAB35, DAPK3, PPP4C, IP6K2, SF3B5, GUF1, ATP6V0E2, LYRM2, PFAS, TMED2, MRPL3, TMEM209, NPEPPS, DIMT1, ERCC3, MAD2L1, NUP93, MRPL22, UTP25, RTF1, DCPS, SLC39A6, METAP1, NMD3, GMFB, ECM1, MFF, ZNHIT2, ZNHIT1, RBM19, DOP1B, LDHA, KIF22, EPPK1, PIGT, UAP1, ABHD14A, FBXO28, ABCC5, PYCR3, MEN1, SLC9D1, GNB1L, PGD, SCO2, YIF1A, LYRM4, SBF1, MFN1, SLBP, NUDT3, PIGP, ARMCX5, CCZ1, FIBP, SMC2, BET1, TMED3, PIGL, DPAGT1, E2F5, NOL11, CLASP2, SLC1A4, UBE2D1, BCAS4, GPC1, TALDO1, GTF2E2, EHMT2, ELAC2, KBTBD4, RAC3, CCDC51, ZNF16, CUZD1, BCL2L1, NARS2, PLK4, CSTF3, G6PC3, ARF4, QPCT, ARPC1A, SPATA20, SKP2, INCENP, LAMTOR2, CLK2, AVL9, SOD1, COBLL1, DOLK, ECT2, MRPL39, DIABLO, EXOSC5, TIMM23, LRRC40, PEX11B, PSPC1, UBE2G1, ABCC1, POLR3E, DLK1, DRG2, ENTPD5, XRCC6, UBE4B, SLC33A1, OLR1, ENOX1, TPRKB, IMP4, DHX15, MRPL40, SEC22B, SNRNP27, FKTN, PPIB, JPT1, PASK, NUP85, RAD54L, DCAF10, GCFC2, ACAD8, CSTF2, RBM3, MTCH2, DENND1B, CSNK2B, ACP2, SART1, NDUFA7, VEZT, PIAS2, COX5A, ORC4, DUT, SEZ6L2, PSMB6, PIK3R4, ZMYND11, UMPS, TUBGCP5, NUP107, IFRD2, RNASEH1, CNOT2, ASAP1, RAD17, ORMDL2, ACLY, MTMR2, AP2M1, DPY19L1, SIVA1, PSMD12, PFN2, PAFAH1B3, VMP1, UPF3A, RFWD3, CXXC4, RACGAP1, P4HB, RAB6B, RPL23, LEPROTL1, SUSD4, CPNE1, LOXL1, UFC1, SLC25A13, USP21, CDC23, MSANTD3-TMEFF1, PNPO, HDLBP, SEL1L, RABEPK, TBL2, RUVBL1, TOX3, THYN1, VPS41, NFRKB, FJX1, FASTKD2, RIOK3, PTDSS1, KDM1A, APMAP, BAX, PRDX3, MRPS27, SLC25A32, STX1A, BCL11A, SLC35A2, TMEM185B, ACAT2, SPOCK1, PSMA1, RWDD2A, REPS2, SPCS1, RAC1, PPP2CA, STMN3, TMEM231, IGFBP2, ZNF576, DESI1, ERP29, SBNO1, MRPL49, ZBTB24, PRUNE1, OAZ1, SYBU, RAD23A, ASMTL, GLRX3, NCAPG, CDK11B, GLRB, SMAP1, JRK, DHX35, ARFGEF2, CAAP1, DLX6, UBR7, ZDHHC24, SRPK1, SLC27A2, AK4, KPNA1, PSMG1, BCR, NSDHL, WT1, GLRX2, ATP7B, EHHADH, CENPN, YWHAZ, JMJD4, FHOD3, CAMKK2, RTCA, AIFM1, MAP3K9, CKAP2, TMEM186, TRAF5, PUF60, PARL, MAGOHB, ASTN2, SAP130, PUM1, PRKDC, POLR3F, METTL13, ARPC4, LIMCH1, SEC13, ENC1, EIF3I, EPCAM, AGK, HSPD1, NDUFB6, TIMM17A, TXNDC5, YME1L1, STK26, LRRC8D, GCNT1, CFL1, MSL3, CSNK2A1, WRAP53, TRAM1, CCT8, GPR19, BAG5, PFKP, SEPHS2, MAGEF1, PEX5, DLAT, KHDRBS1, SLC67A2, GPX7, PCYOX1L, MAPK9, RAD51C, SLC12A8, PLAA, TUBGCP4, SMYD3, SETDB1, FHL2, SLC25A16, RANBP2, GABRB3, R3HDM1, TSPYL4, ANKRD26, CDK5, BCL7A, ERO1A, NEK2, TASOR2, ACP1, MRPL57, CCL3, PRMT7, UBE2A, MRPL23, HTRA2, THEM6, DDB1, ARCN1, TSR3, B4GALT6, CPSF6, BDH1, ARL6IP1, PEX16, SNRPD1, DCTD, AP5S1, RBM42, ADSL, DPM1, AP2B1, EXOSC2, CAMK1, POLR3G, TTPAL, YIPF5, SUPT3H, BNIP1, PPEF1, THOC5, RCN2, GNS, SRSF6, RPP40, TH, NSMF, POLDIP2, MZT2A, PSENEN, USP46, MRPL58, AHSA1, EIF5A2, SMC6, GALNT11, KNTC1, ZNF215, BMS1, MRPL15, NPM1, TWIST1, TMEM14A, EFHC1, TMCO1, BCS1L, TOPBP1, PMPCA, MMD, SDHAF3, BUB1B, TRMU, NCBP1, RPL3, PCP4, GPHRB, WDR1, UTP18, NUP42, KIF11, TRAPPC2L, HPS4, TBCE, RETREG3, RPA3, PPP1R2B, ACTR3B, CIAO1, TIMM8B, ZNF239, EIF2S1, PORCN, CSTF1, ELMO2, NOL3, PPIP5K1, MAPKAPK5, BPNT2, PUS3, PDCD6, COL5A2, CCT6B, FAHD2A, SUPV3L1, EMC9, CNOT8, VARS1, PLCB1, STK16, DNAJC10, COMMD4, DDX42, RAB15, DERL1, BYSL, MRPL11, CGREF1, HNRNPAB, JTB, RIC8A, PSMA4, KLHL22, RPA2, SMS, HSP90AA1, CKAP5, PTRH2, CACNB3, EXTL3, RNF25, SDAD1, SLC25A17, METTL5, MRPS10, NIPSNAP1, NLE1, MTOR, SF3B3, GNG4, SSBP1, RINT1, RAB5A, ENOX2, TMEM208, WDR70, PRKCI, PARK7, IQCB1, SS18L2, GNL3, PHLDA2, TMEM177, PRR7, ACO2, ENO2, FHIT, ZKSCAN5, TRIAP1, TAF1D, FAP, PES1, LSM7, MRS2, DNM1, MIS18A, MRPL48, TEX10, DBNDD1, GADD45GIP1, TM9SF4, TUBG1, UROD, CAPN5, NRDC, RIMBP2, CDK9, TM2D1, CEP83, PCMT1, MPHOSPH10, WDR77, DHX57, TIMM23B, ARL1, SNRPC, ATP9A, ARFRP1, COPS5, DLK2, ACVR1, ANTKMT, ARHGAP35, MMACHC, SLC7A1, CLGN, SCAF8, RNF141, MTERF3, ATIC, NABP2, IQSEC1, ATRAID, INTS13, PLXNA3, WDHD1, PODXL2, MAGED2, INTS8, UBA52, BHLHE40, MRPL28, INSM1, MAD1L1, PPM1G, STX6, MCFD2, OPRK1, LRFN3, COL6A3, SCAMP3, POLR1C, WDR46, MET, MPDU1, VRK1, TRA2A, PRPSAP2, UBE2S, PHB1, FKBP3, GRPEL1, PLEKHA5, GYG2, ZNF133, ADCK2, OXCT1, DHX8, ACTG1, MSH3, UTP11, DRP2, F12, DDOST, SNRPA, TAF4B, GSS, LANCL1, PDIA3, TARS1, ING1, GOSR1, H2AC18, NIF3L1, TOM1L1, PTHLH, PCLO, CYB561, PRICKLE4, ODF2, MRPL42, ALDH1A3, EIF4B, TSN, ATF7IP, DKC1, F8A2, POLE3, CEP70, UXS1, RPE, RPP25, TRIM39-RPP21, TOMM22, EMC1, NEDD8, NCBP2, GABRA4, CACNA1D, EXTL2, GPATCH2, RFC5, RPAP3, ADK, GCN1, EPB41L4B, HERC2, COPS7A, NR2C2, OSBPL10, PAX7, SMG9, SQLE, NDUFA8, ANKLE2, MCAT, MLH3, NARF, STX16, SRR, GFUS, GALNT2, GMCL1, UROS, COIL, CCNF, MINAR1, CCT3, DNAJA2, DUS4L, HSPA5, ELOC, OLA1, GEMIN7, LONP1, ZMYM3, SNX16, GTF2H5, DEF8, RNF7, MARCKS, PEX7, KPNA6, ARG2, TOMM20, SRD5A1, RPL27, POLR3C, PAK6, ZW10, ARIH2, CDK5R1, NUBPL, UBFD1, SEC61A1, PEX2, PSMA7, PIP4K2C, SRPRA, RAD54B, RPRD1A, PUS7, METTL22, SPATS2, RBBP9, FZR1, CAPRIN1, OBP2A, SLC38A6, METTL1, NCDN, PSMB4, ALDH18A1, FARP1, RPUSD2, CELSR2, PSMB2, CBX1, CYP4F11, H2AZ1, APIP, WDR3, TRIP13, CUL4B, FLAD1, ADSS2, TMEM87A, MAP2K1, NUP133, TMEM126B, AP4M1, GAPVD1, PCSK1, AARSD1, RHCE, TENT4A, COQ2, AKIP1, DEK, PHTF1, RFC4, IFT27, AMZ2, SPINT2, ARFGEF1, POLR2F, GEMIN2, UBE2L5, TSEN2, PAPSS1, COPG1, B9D1, YEATS4, BCAS2, ABCE1, RHBDL1, HLCS, TCP1, CRYGS, HSD17B4, RNF41, CCT6A, YIPF3, TFR2, BMAL2, CABYR, PRDX1, NELFE, NAPG, PSMD7, HPRT1, TOMM34, TUBA4A, TMEM135, DCTPP1, SENP5, GDAP1, VAV2, GNPDA1, SCD, PEX19, PAIP1, SLC2A8, MOGS, FUT8, GNL2, NDRG3, PEDS1-UBE2V1, CYP1B1, RSL1D1, AKR7A2, MLF2, YEATS2, TMEM33, YKT6, UBL4A, TNPO3, LPGAT1, ME2, DNAAF2, IFI6, FH, GLT8D1, GFPT1, SMURF1, SURF2, GPN1, COQ3, IMPACT, PFDN2, ZNF85, SRPRB, ULBP2, LDHB, TBPL1, CHM, YPEL1, NFYC, SSR2, PSMD2, RUVBL2, PIGN, CANT1, PRCC, WNT3, COX15, PSMB1, RFC3, DLG3, PMS1, PRKRIP1, PALB2, HLTF, NIT2, LAMP5, PSMB5, VAMP7, MRPL17, OXA1L, CKS1B, EIF1, PRKAB1, BBS4, MRPS34, COQ6, YIPF1, ENO1, ABITRAM, MCM4, IMPDH2, PARN, RPL28, GANAB, CDC27, DDX10, SSX2IP, PERP, EFCAB11, LAMTOR5, RNF113A, AAAS, E4F1, SIRT5, SCYL2, PIGF, RASAL1, CWF19L1, BUB3, RER1, MIPEP, OSBP, GPRASP3, LIMK1, SRRM1, MRPS33, HS2ST1, LARS1, PSMD10, RFC2, RNPEP, NSD2, TRIM68, LRRC59, DNM1L, LBX2, AGPAT5, BAG6, STAT1, TLK1, TMEM131, ATP6V0B, ICOSLG, HSPA4L, RRP7A, APEX1, ELOB, CSRNP2, TBC1D8, COPE, KLHL7, PIP4K2B, EMG1, CLPP, LRRC20, NUP205, COA4, BABAM1, TASP1, YTHDC2, DUSP14, PCBD1, PSMB3, UBL5, VDAC1, PCNX2, PSMC5, EIF5A, SLC12A2, COPS8, MRPL13, PRMT5, BCKDK, WNT4, PAOX, DCAF13, KDELR3, ZKSCAN1, ACSL1, STK39, RNFT2, HACD3, STK25, AP1S1, CCNC, GAPDH, MAP4K3, ZNRD2, ZNF200, ROPN1, OAZ2, EIPR1, NEU1, OXSM, DUSP12, TMEM120B, B4GALT3, PRPS2, GOLPH3L, PWP2, ATP5MC2, ZC3H15, CCT7, ENOPH1, DDX18, SSR3, UTP6, COPZ1, CLCN3, ALDH1B1, APRT, MMADHC, TRAP1, CCNB1, ACOT8, PTGES3, TARBP1, FIP1L1, GOT2, PPIE, CNIH3, TOR1AIP1, NUP37, MAN1B1, COCH, PCNA, PQBP1, MTPAP, ZNF281, DNAL4, TXNDC9, RAB22A, POLD2, HRAS, RBBP7, ZNF426, TIMM17B, CDC37, NAT10, IMP3, DSP, BRAF, MPV17, POLR3K, TESC, SULF1, HSPA8, PNKP, BRIX1, LYSET, URI1, ANGEL1, RNF114, UCHL5, YTHDF2, NMU, CCT2, EIF3CL, MRPS28, GGH, ZNHIT3, TNFRSF11A, EXD2, AZIN1, AVEN, SNRPF
Column: pgen.1004173.s004.xls-1_CNS_down__2_CANCER_up-2085_genes

Paper: PMC3930576 (part 9 of 9)
